Paper: PMC8555349 (part 6 of 6)
Gene lists read by software from the paper's tables and supplementary files (Rummagene). Names were converted to human gene symbols, whatever the organism studied; row order is not kept.

Column: 12935_2021_2279_MOESM4_ESM.xlsx-Table_S17-Unnamed_83
Genes (61): KIF11 RBBP8 TIMELESS SPC25 ERI1 GINS4 MCM6 RNASEH2A SKA3 MCM2 TFDP1 DLGAP5 POLD1 CASP3 PSMC3IP GART BRCA1 BRIP1 SPC24 KNL1 HMGB2 PRC1 UBE2S PLK1 CEBPB TK1 PCNA KIF2C KPNA2 HSPB1 KIFC1 MYBL2 KIF20A HSPE1 RBPMS MTHFD2 NDC80 TYMS TRIP13 PRIM1 H2BC9 SLC10A4 PTTG1 SGO2 CENPU DONSON BARD1 NUP37 RBMX KIF23 RFC2 RTKN2 RDM1 KIF20B E2F8 ASPM NUF2 DDX39A PARPBP H4C3 MELK

Column: 12935_2021_2279_MOESM4_ESM.xlsx-Table_S17-Unnamed_84
Genes (56): RTKN2 CENPU H4C9 ZWINT TGIF2 LDHA PTBP1 TRAIP BLM RMI1 CENPM KIFC1 EIF5B REST CENPH YES1 CDC45 CDC20 PTTG1 PRC1 SMARCC1 DSN1 TK1 EXO1 RBBP8 CCNB1 UHRF1 CDC25C PRELID1 SMC4 FANCI CDCA5 SKA3 KIF20A BRCA2 RAD18 ATAD2 CENPE SGO2 KIF4A MCM2 LBR HMGB2 KIF11 RACGAP1 RFC3 MYBL2 TUBA1A BARD1 KIF20B RECQL RNASEH2A SNRPF GINS3 LMNB1 RPA3

Column: 12935_2021_2279_MOESM4_ESM.xlsx-Table_S17-Unnamed_85
Genes (55): MTHFD2 SP140L RACGAP1 MCM2 TPX2 CDC20 WEE1 PBK TOP2A MCM4 DTL GINS1 NUP37 CDC6 DSN1 UHRF1 HMGB2 KIF18B SKA1 NDC80 WDHD1 CENPM KIFC1 RPL23A KIF4A KNL1 KIF11 PTTG1 POLA1 NEK2 SKA2 H2BC12 PLK1 PSME2 SHCBP1 RPSA CDC25A TRIP13 RFC4 EZH2 SMC2 CCNA2 RPS27A DEPDC1 RAD51AP1 RRM1 ORC1 RTKN2 E2F7 CASP3 TRIM4 MCM8 BRCA2 TRAIP CENPU

Column: 12935_2021_2279_MOESM4_ESM.xlsx-Table_S17-Unnamed_86
Genes (55): HAUS1 PLK1 ATAD2 RAD51AP1 CDC45 RPS27A NUP205 CDCA2 MCM2 DSCC1 H2BC12 RPS14 DSN1 SMC2 SHCBP1 EME1 CHEK2 MCM6 TRIB3 RFC3 MCM7 RACGAP1 ERCC6L PCLAF TRAIP ASPM RRM1 CCNA2 DTL PTTG1 UHRF1 POLE2 ZWINT NCAPH RNASEH2A TYMS TPX2 KIF20A PARPBP KPNA2 HMGB2 RFC4 BTG3 ORC1 CEP135 MIS18A FAM111A H2BC9 IGF2BP2 SKP2 GINS3 BLM CDCA8 RPS9 STAG1

Column: 12935_2021_2279_MOESM4_ESM.xlsx-Table_S17-Unnamed_87
Genes (51): BLM FBL MYBL2 CDC25A NPM1 RFC4 PRIM2 DSCC1 NCAPH RAD51AP1 RFC2 KIF18B RAD18 MELK SKP2 KIF23 YES1 H2BC9 FIRRM SHCBP1 DLGAP5 DEPDC1 RTKN2 CHEK1 PCNA EXO1 POLE2 SPC25 RAD54B RPS15A HOXA10 RCC1 MCM2 PTTG1 TOP2A CDC25C MCM3 WDHD1 RPA3 CENPM ESPL1 MCM8 DTL KPNA2 SMC2 TRAIP CCNB1 BRCA2 CDCA4 GINS1 E2F8

Column: 12935_2021_2279_MOESM4_ESM.xlsx-Table_S17-Unnamed_88
Genes (50): SALL4 CENPQ TRIP13 RECQL4 LBR ERCC6L LRR1 ESCO2 RUVBL1 FOXM1 NUP107 ATAD2 CDCA5 KIF20A KIF20B TONSL ORC6 TGIF2 TOP2A ESPL1 RPN1 SPC24 CENPU RPL18 NUF2 CENPH KIF11 PLK1 CEP135 RAD54B RFC2 E2F7 CCNA2 PRIM2 FANCI DTL RNASEH2A RACGAP1 CDC20 TTK PAICS RBMX EME1 MCM6 CDCA2 DEK BLM RECQL SKA2 CENPE

Column: 12935_2021_2279_MOESM4_ESM.xlsx-Table_S17-Unnamed_89
Genes (52): SHMT1 CDC45 CDCA5 WDR76 TUBA1A RPA3 ATAD2 MTBP NSMCE2 SGO2 ORC1 CHEK2 RFC3 HELLS ACTL6A RACGAP1 SKA1 BRIP1 UBE2C CYREN FKBP5 CDC25C POLH E2F8 RPL23A DIAPH3 CEBPB FOXM1 BRCA2 PCNA DBF4 SNRNP40 PLK1 REST TMPO MCM2 SMARCC1 NCAPG2 FAM111A NDC80 MCM8 BARD1 ITGB1 ITPRID2 CENPQ KIF20B GINS1 DSCC1 CENPE PBK ZWINT TIMELESS

Column: 12935_2021_2279_MOESM4_ESM.xlsx-Table_S17-Unnamed_90
Genes (52): RBL1 GINS3 FAM111A MCM8 KIF23 PLK1 ESPL1 H2BC9 FOXM1 EME1 FKBP5 TIMELESS TTK CENPQ UNG MCM3 GINS4 BRCA1 BCAT1 LMNB1 BRCA2 HOXB9 ARHGAP11A NUP205 DEPDC1 E2F7 UBE2S RPS14 NCAPG2 RACGAP1 CLIC1 RBPMS ERI1 RUNX1 UBE2T RUVBL1 RFC2 BTG3 CDC25C WDHD1 RFC4 MCM4 SKA3 POLE2 TPX2 RPL18 CDCA8 SKA1 SMARCC1 RAD54B TRAIP TMPO

Column: 12935_2021_2279_MOESM4_ESM.xlsx-Table_S17-Unnamed_91
Genes (52): RPS3 WDR76 CDCA7 WEE1 IFRD2 FOXM1 HNRNPA1 SPC25 DTL MCM8 SHCBP1 CETN2 RPA3 MELK RNASEH2A ATAD2 BCAT1 CHEK1 MTBP PRELID1 KCNJ8 CHAF1A MCM5 IGF2BP3 KIF11 NEIL3 ZWINT RPL23A CDC25A DHFR SMC4 TIMELESS TWF1 CIP2A BARD1 RAD51AP1 PHC2 SMC2 ESCO2 CDC25C HMGB2 MCM6 MYBL2 H4C3 CDC20 KIF20B RBL1 RFC2 PSMC3IP HPS3 POLD1 H2BC9

Column: 12935_2021_2279_MOESM4_ESM.xlsx-Table_S17-Unnamed_92
Genes (48): FAM111A KIF11 PHC2 DTL TYMS CDC45 PMF1 WDHD1 NEK2 DSN1 CALU RPS15A CENPE RPA3 ATAD5 CHEK1 POLD3 MAD2L1 CDC25A BRCA1 FANCI CDCA4 ESPL1 KIF4A POLD1 TRIB3 FIRRM TMPO RPS14 UBE2C ZWINT SPC25 GINS1 PTBP1 GINS2 GINS4 CIP2A LMNB1 GINS3 RTKN2 RAD54B RACGAP1 PSMC3IP SMC4 RUNX1 CDT1 EME1 TTK

Column: 12935_2021_2279_MOESM4_ESM.xlsx-Table_S17-Unnamed_93
Genes (46): PARPBP PRC1 MCM2 MCM5 HOXA9 TRIM4 DLGAP5 KIF18B LBR CPSF3 CENPH CIP2A TOP2A RPL18 CDC25A PRELID1 CLIC1 HK2 CDCA8 CDCA5 RTKN2 CENPM SPC24 FIRRM RECQL4 CENPU RAD51AP1 DHFR PTTG1 ZWINT CHEK1 MCM3 TYMS CENPQ KPNA2 SPC25 SALL4 TTK SHCBP1 MCM6 DEPDC1 DSN1 ATAD5 STK17B GTSE1 PRIM2

Column: 12935_2021_2279_MOESM4_ESM.xlsx-Table_S17-Unnamed_94
Genes (48): PCLAF CDC25A RACGAP1 MCM3 DTL MYBL2 SALL4 ITGB3BP TTK DLGAP5 CDC6 CENPU KNTC1 NUF2 ATAD5 TCF12 STK17B DSN1 NEK2 SGO2 TFDP1 ERCC6L ZWINT HAUS1 CDCA5 TK1 MCM5 GINS2 DBF4 POLE WEE1 VIM DSCC1 RPL23A HMGB2 H2AX CENPH NIFK ACTL6A GTSE1 H3-3A ZIC1 MCM4 WDHD1 MTFR2 HELLS CENPQ NEIL3

Column: 12935_2021_2279_MOESM4_ESM.xlsx-Table_S17-Unnamed_95
Genes (45): TMPO MKI67 PRELID1 RPS14 MCM7 RFC2 DYNC2I2 FANCD2 POLD1 SKA3 PARPBP DSCC1 CDC25C BRCA2 SPC25 UHRF1 KRT80 H2BC9 CDC25A CDK1 PNP CENPU DSN1 TCF12 MCM4 ERI1 KIF18B CDT1 POLE2 CCNG1 CIP2A SP140L UBE2C MCM2 PTTG1 NEK2 FAM111A WDHD1 TK1 CHEK1 KIFC1 SGO2 SNRNP40 POLE TCF3

Column: 12935_2021_2279_MOESM4_ESM.xlsx-Table_S17-Unnamed_96
Genes (45): GINS2 CDCA2 FANCI PSPH CENPH RAD51AP1 CDC20 DLGAP5 HAT1 GINS4 ZWINT BTG3 NPM1 PTTG1 KIF18B HAUS1 CDC45 TRIM24 TCF3 KIFC1 LMNB1 NEK2 POLQ CDC25A PLK1 RNASEH2A CDC6 CDT1 CCNA2 SKA3 TIMELESS VIM MCM3 CALU SELENON DTL RFC4 WDHD1 SMC4 NUF2 RPS3 RPS6 TTK RACGAP1 KCNJ8

Column: 12935_2021_2279_MOESM4_ESM.xlsx-Table_S17-Unnamed_97
Genes (46): CDT1 CHEK2 SKA3 NUP205 AURKB TTK KIF18B GINS2 SINHCAF TK1 CDCA4 NCAPH SMC4 RAD51AP1 KNTC1 CYREN CALU YEATS4 MKI67 FANCD2 MTFR2 DSN1 KIF20B SKA1 BRIP1 RPS3A RTKN2 TIMELESS MCM5 AURKA ORC6 RFC4 SNRPF TOP2A SPC25 UHRF1 ECT2 ZWINT CCNA2 ATAD5 DIAPH3 CDK1 CDC25A PSMC3IP CDCA2 MAD2L1

Column: 12935_2021_2279_MOESM4_ESM.xlsx-Table_S17-Unnamed_98
Genes (41): RPS3A SMC4 EXO1 MELK CDC45 DYNC2I2 CDC25C TK1 GINS3 RCC1 NUP205 UHRF1 UBE2S UBE2C PSPH MAD2L1 RAD51AP1 PSMC3IP TTK PRC1 METTL1 SNRPF EME1 SPC25 NEK2 DESI2 CENPH ADSL ZWINT SKP2 ITGB1 TOP2A CDCA7L TCEA1 GINS4 TMPO SALL4 DDX11 CENPQ RUVBL1 SNX7

Column: 12935_2021_2279_MOESM4_ESM.xlsx-Table_S17-Unnamed_99
Genes (43): CDCA8 TMPO TCF12 HOXB9 FAM111A CDCA2 NME1 SELENON CLSPN PTTG1 MTFR2 KIF4A UBE2E1 TOP2A ADSL HELLS HAT1 SGO2 PCNA TRIP13 DONSON LMNB1 CDC25C POLQ RPS5 SKA1 BRIP1 BORA CENPM MIS18A HK2 MCM3 SPC25 MCM2 TFDP1 TRIM24 BTG3 CDC6 RRM1 NCAPG2 SKP2 ECT2 CDCA7

Column: 12935_2021_2279_MOESM4_ESM.xlsx-Table_S17-Unnamed_100
Genes (43): CDCA7L KIF18B CDCA8 CDK1 SMC4 TMPO ASPM NUP205 PCNA STK17B WEE1 E2F2 SPC25 DSN1 SKP2 CCZ1 NUP107 NCAPH CDC25C MCM3 AURKA PAICS POLE2 CLSPN LBR KIFC1 DESI2 CLIC1 ILF2 ATAD5 MCM4 CHEK1 SKA3 SNRNP40 TWF1 CDT1 TPX2 SPC24 TOP2A CDCA7 BRCA2 PCLAF SHMT1

Column: 12935_2021_2279_MOESM4_ESM.xlsx-Table_S17-Unnamed_101
Genes (44): CASP6 ASPM EZH2 ATAD2 MCM2 PRIM2 UBE2C ERI1 PCLAF TOP2A KPNA2 UBB BTG3 MTHFD2 ACTL6A TCEA1 RNASEH2A TGIF2 SMC2 GINS2 MCM7 SAP30 CDCA2 KIF2C TPX2 HOXA9 DYNC2I2 TIMELESS LMNB1 CDCA8 SGO2 TTK GINS4 RTKN2 EME1 DESI2 CDC25C CLSPN NUP107 ERGIC3 CPNE1 AURKB CENPQ CENPM

Column: 12935_2021_2279_MOESM4_ESM.xlsx-Table_S17-Unnamed_102
Genes (44): UBE2T UNG RPS5 ESCO2 TTK CHRNA5 CASP6 TRIP13 MCM7 NIFK MYB PRIM1 CDCA4 MED20 MIS18A BRIP1 SMC4 CDC6 RRM1 CHEK2 PCLAF RFC4 GINS2 RAD51AP1 TIMELESS TPX2 RECQL RPS15 TWIST1 CLIC1 CAPG KPNA2 FAM111A KIF2C PLK1 KIF4A ITGB3BP NMD3 ARHGAP11A NUP205 NCAPG2 EXO1 SNX7 PNP

Column: 12935_2021_2279_MOESM4_ESM.xlsx-Table_S17-Unnamed_103
Genes (41): HK2 CDCA2 EXO1 TTK E2F2 CENPM METTL1 TYMS PMF1 NUP205 CEP135 DESI2 UHRF1 KIF4A ALKBH2 CDCA8 PARPBP TP53 SNRPF WTAP KIF18B CHRNA5 PRIM2 HAT1 SMC2 EFHC1 EZH2 TWIST1 CDC25A TK1 KIF20A POLD1 CDT1 SNX7 LBR LDHA BLM PCNA CCNB1 RRM1 WDR76

Column: 12935_2021_2279_MOESM4_ESM.xlsx-Table_S17-Unnamed_104
Genes (44): RCC1 TMPO CASP6 HSPE1 TP53 TRIP13 DLGAP5 SPC24 BTG3 MTFR2 HELLS TUBA1A RAD54L ZIC1 BRCA2 CNTLN RTKN2 MYB TYMS MIS18A PUM3 CDC45 UBE2C LMNB1 TIMELESS HROB SPC25 TRIM24 GCH1 GTSE1 PAICS DONSON CDC20 POLD1 UNG CPNE1 TWIST1 PCLAF PCNA MAD2L1 DSCC1 DYNC2I2 CCNB1 ARHGAP11A

Column: 12935_2021_2279_MOESM4_ESM.xlsx-Table_S17-Unnamed_105
Genes (41): TYMS CLSPN BRCA1 CHEK2 TK1 HROB DBF4 TOP2A NDC80 UBE2C CHEK1 RPS6 SYNE2 ETV4 RRM1 KIF2C MED20 MCM7 MTHFD2 UBE2T SPC25 ECT2 H3-3A MELK CDCA8 PRIM2 KIF23 KRT80 KIF4A LRR1 ITGB3BP GINS2 PLK1 MYBL2 RBL1 GTSE1 HMBS HK2 CAPG PTTG1 SNX7

Column: 12935_2021_2279_MOESM4_ESM.xlsx-Table_S17-Unnamed_106
Genes (40): KIF23 PARPBP MNX1 CDCA2 TIMELESS IPO4 CBX3 CASP3 RAD54L HJURP RAD51AP1 UBE2E1 BLM ARHGAP11A NUP205 SAP30 UBE2C UBE2T UHRF1 WTAP SMC2 WEE1 CENPQ POLE TCF12 EIF3I SGO2 POLE2 RPL26L1 ERCC6L LDHA ORC6 PLK1 RPS15 HAT1 MTHFD2 MTFR2 TPX2 POLD3 SKP2

Column: 12935_2021_2279_MOESM4_ESM.xlsx-Table_S17-Unnamed_107
Genes (38): PRIM1 KIF2C PCLAF LRR1 UHRF1 SINHCAF VIM KIF4A CDC20 DHFR MCM7 UBE2S SNRPF CDC45 CALU TMPO ILF2 NEIL3 HELLS RECQL TOP2A CDK1 EXO1 PLK1 CBX3 DLGAP5 TRIP13 ASPM RPS27 TTK RFC4 DTL GTSE1 CNTLN MCM8 PARPBP DYNC2I2 GINS2

Column: 12935_2021_2279_MOESM4_ESM.xlsx-Table_S17-Unnamed_108
Genes (37): RBL1 TYMS H2AX CDC25A UBE2T HJURP KIF20A TTK TONSL SKA2 HROB HASPIN DLGAP5 PLK1 ITGB3BP TRIM24 RACGAP1 MCM8 KIF11 PBK BRCA1 RAD51AP1 KCTD9 MTHFD2 TOP2A SKA3 UHRF1 SHMT1 AURKB CDCA8 NUP37 VIM WEE1 GINS2 ESCO2 PRIM1 WDR76

Column: 12935_2021_2279_MOESM4_ESM.xlsx-Table_S17-Unnamed_109
Genes (34): DSCC1 CBX3 ERI1 CCNB1 TPX2 TMPO H3C7 MTFR2 PI4K2B UBE2C RFC4 CENPH WEE1 DHFR TTK CHAF1A RCC2 LRR1 BRCA2 ERCC6L MAD2L1 ECT2 CASP3 CEP135 SGO2 UHRF1 RAD51AP1 CDT1 CENPL MYBL2 SKA1 ZWINT MCM8 CDCA8

Column: 12935_2021_2279_MOESM4_ESM.xlsx-Table_S17-Unnamed_110
Genes (36): ARHGAP11A CENPL UBE2T UBE2C TTK POLQ POLE2 BARD1 NDC80 FANCE PARPBP PCLAF TK1 DTL BORA LMNB1 ZFP36L1 MCM7 KIF4A CDCA5 MNX1 RFC4 KIFC1 RACGAP1 MCM8 NUP107 RCC1 ERCC6L HJURP VIM ORC1 NSMCE2 RMI1 KIF11 CDT1 PTTG1

Column: 12935_2021_2279_MOESM4_ESM.xlsx-Table_S17-Unnamed_111
Genes (34): PARPBP HMG20B PLK1 KIF4A TYMS SINHCAF WEE1 UHRF1 ESPL1 SKA2 UBE2E1 CDCA4 TPX2 SKP2 NCAPG2 IFRD2 NUP205 ATAD2 RMI1 SGO2 CENPH PCNA TWIST1 BAZ1A DLGAP5 GINS1 NCAPG CCZ1 ZWINT RPL18 GINS3 SARNP TMPO HASPIN

Column: 12935_2021_2279_MOESM4_ESM.xlsx-Table_S17-Unnamed_112
Genes (34): POLE HJURP POLA1 RFC4 UBE2T CDK1 NEIL3 PRIM1 SKA3 BRCA2 CDCA4 MCM7 ARHGAP11A MCM4 MORC4 CDT1 ASCC3 MED18 TYMS NUP37 KNTC1 SKA2 EZH2 KIF20A ASPM KIF23 POLD1 MCM6 TK1 H3C7 GTSE1 CASP6 ZWINT VIM

Column: 12935_2021_2279_MOESM4_ESM.xlsx-Table_S17-Unnamed_113
Genes (33): RECQL CBX3 ETV6 GINS1 BRCA1 NCAPG2 MKI67 PBK UBE2C HAUS1 NUP107 UBB MCM6 CASP3 CDC45 ACTL6A LIN9 MALSU1 KIF2C RDM1 NCAPG RPS27 ITGB3BP DTL WEE1 POLE MCM8 DLGAP5 TIPIN POLA1 SKA1 BARD1 PLK1

Column: 12935_2021_2279_MOESM4_ESM.xlsx-Table_S17-Unnamed_114
Genes (33): RDM1 MCM8 ESCO2 CCNB1 POLA1 PBK MELK UBE2C RPL13 NEK2 CDCA8 SPC25 HJURP AURKB KNTC1 DLGAP5 RFC2 H2AC20 TIPIN SKA3 RPL26L1 CDT1 CENPL UBE2S SKP2 ZWINT PI4K2B DHFR HK2 MCM6 ZFP36L1 UNG POLQ

Column: 12935_2021_2279_MOESM4_ESM.xlsx-Table_S17-Unnamed_115
Genes (32): UBE2S CPSF3 RCC1 EXO1 PRIM2 TRIP13 LMNB1 ESPL1 TIPIN UBE2T RPA3 NCAPG2 KIF4A PPIH HMG20B CDK1 TUBA1A SMC2 KIF20A ORC1 KNTC1 CDCA5 ZNF395 MIS18A CBX3 FOXM1 KIF2C RECQL4 RCC2 CDC20 DONSON SNX5

Column: 12935_2021_2279_MOESM4_ESM.xlsx-Table_S17-Unnamed_116
Genes (30): POLE ERCC6L ZWINT TK1 PCNA RCC1 UHRF1 LRR1 CHEK2 DSN1 KIF23 UBE2T CEP135 HROB MCM3 SKP2 UBE2C TPX2 FAM111A CPSF3 PON2 WDR76 HK2 NUP205 ZCCHC7 KIF20A BORA TYMS RFC2 RECQL

Column: 12935_2021_2279_MOESM4_ESM.xlsx-Table_S17-Unnamed_117
Genes (30): CDC25C KIF23 H3C12 SP100 GINS3 E2F8 MALSU1 VIM UBE2E1 UBE2C TMPO MCM2 GINS1 LMNB1 CDC6 MORC4 CALU TK1 MCM10 PBK CBX3 PTBP1 ETV4 SKA1 ASPM SKP2 YBX1 TIPIN RCC1 ERCC6L

Column: 12935_2021_2279_MOESM4_ESM.xlsx-Table_S17-Unnamed_118
Genes (27): CDC20 CDK1 MKI67 NSMCE2 MCM6 FOXM1 DONSON CDC45 RFWD3 SKA2 FANCD2 NDC80 PARPBP RUVBL1 WEE1 MCM3 RPA3 SPC25 H4C11 HAUS1 H1-2 POLD3 SKA3 ETV6 LRR1 CDC25C SGO2

Column: 12935_2021_2279_MOESM4_ESM.xlsx-Table_S17-Unnamed_119
Genes (27): CPNE1 FOXM1 BAZ1A H2BC12 FANCD2 ZFP36L1 ITGAV MELK TMPO METTL1 UBE2S NEK2 DHFR FAM111A RFC4 ESCO2 KIF23 DTL NME1 TYMS NCAPG2 DLGAP5 TFDP1 DONSON SHCBP1 LIN9 DSN1

Column: 12935_2021_2279_MOESM4_ESM.xlsx-Table_S17-Unnamed_120
Genes (27): CDT1 ZWINT PPIH KIF2C TIPIN PRIM1 KIF20B RFC4 BORA DLGAP5 EXO1 MCM10 H1-2 RCC2 CALU POLE RBBP8 SNX5 SKA1 TTK PCLAF TRIP13 GINS3 MYBL2 FIRRM H2AC20 TYMS

Column: 12935_2021_2279_MOESM4_ESM.xlsx-Table_S17-Unnamed_121
Genes (25): RFC3 FOXM1 ITGB1 ODC1 VPS25 PRIM1 FANCE CDCA5 RPS27 POLD1 E2F8 CEP135 KIFC1 CDK2 UBE2C POLD3 WDR76 TFDP1 RFC4 PARPBP MALSU1 HELLS CENPU KNTC1 SGO2

Column: 12935_2021_2279_MOESM4_ESM.xlsx-Table_S17-Unnamed_122
Genes (22): ERCC6L NCAPG2 SHCBP1 FANCI CDC6 SINHCAF CDC25A NONO HROB DLGAP5 MALSU1 DSN1 UBE2C H2AX TICRR DHFR BARD1 DIAPH3 RMI1 RBBP8 NDC80 MCM2

Column: 12935_2021_2279_MOESM4_ESM.xlsx-Table_S17-Unnamed_123
Genes (24): POLD1 NCAPG MYBL2 CDK2 RFC2 ORC1 CDT1 RCC2 H4C15 GINS1 H1-5 UBE2S H2AX AURKB KIF20B RTKN2 KCTD9 RPL18 MCM3 NUP107 RUVBL1 DONSON TYMS TPX2

Column: 12935_2021_2279_MOESM4_ESM.xlsx-Table_S17-Unnamed_124
Genes (24): MCM8 RCC2 CDK4 TFDP1 EXO1 EZH2 FOXM1 CHEK2 PRIM1 KIF4A HELLS TYMS PARPBP RAD54B IGF2BP2 MCM4 H4C14 CIP2A PCLAF CENPU KIFC1 NCAPG2 CDCA5 H4C3

Column: 12935_2021_2279_MOESM4_ESM.xlsx-Table_S17-Unnamed_125
Genes (21): PAICS RCC1 DIAPH3 RFC4 HIF1A NCAPG2 H2AC19 TIPIN CCNB1 CDC45 LIN9 POLE ZC3HC1 H3C12 HROB MCM8 PTBP1 NME1 KNL1 STAG1 TFDP1

Column: 12935_2021_2279_MOESM4_ESM.xlsx-Table_S17-Unnamed_126
Genes (22): MYC BARD1 H1-5 POLQ H3C8 SUV39H2 FANCD2 CENPL RPS27 POLR2G POLD2 NPM1 PSMC3IP ORC1 TTK SMC4 PRIM1 H2BC12 FANCI PSPH CDCA5 NUP107

Column: 12935_2021_2279_MOESM4_ESM.xlsx-Table_S17-Unnamed_127
Genes (22): SINHCAF KIF18B MCM8 RCC1 H2BC9 FOXM1 TYMS EZH2 AURKA KIF4A TRIP13 NUP107 TRIB3 PRIM1 MCM4 BARD1 GINS3 METTL1 RMI1 CHAF1A BRIP1 EXO1

Column: 12935_2021_2279_MOESM4_ESM.xlsx-Table_S17-Unnamed_128
Genes (21): GINS3 RFWD3 TRAIP DBF4 KIF11 TYMS TFDP1 PSMC3IP CCNB1 TPX2 DSN1 NEIL3 H4C9 BLM BORA NUF2 PAICS AURKB SKA2 HIF1A POLQ

Column: 12935_2021_2279_MOESM4_ESM.xlsx-Table_S17-Unnamed_129
Genes (21): SMC4 RAD51AP1 MYC RCC2 POLQ CDCA5 RMI1 H3C15 CDC6 VPS25 SAMHD1 H3C7 NCAPG DSN1 CEP135 SUV39H2 SP100 EZH2 CNN2 CHEK2 CIP2A

Column: 12935_2021_2279_MOESM4_ESM.xlsx-Table_S17-Unnamed_130
Genes (20): RCC1 NEIL3 TFDP1 SKA3 H3C10 KIF18B DPH6 CDC45 HMGB2 PTTG1 NCAPG2 LIN9 SMC4 DHFR CIP2A AURKB AURKA ESCO2 RAD18 CDC25A

Column: 12935_2021_2279_MOESM4_ESM.xlsx-Table_S17-Unnamed_131
Genes (21): SAMHD1 ORC6 STAG1 H2AC19 SKA1 NUP37 CENPU FANCD2 TTK NUP107 SF3B6 GINS1 CDCA7L RFC4 NUF2 TFDP1 KIF20B NPM1 H2AC20 KIF11 CNN2

Column: 12935_2021_2279_MOESM4_ESM.xlsx-Table_S17-Unnamed_132
Genes (21): POLE2 KNTC1 AURKA CDC6 BARD1 IGF2BP2 TRIB3 RAD18 DEPDC1 CENPE FIRRM TCEA1 GINS3 RAD51AP1 ECT2 PRIM1 CDCA7L H2BC9 NEK2 TRAIP CIP2A

Column: 12935_2021_2279_MOESM4_ESM.xlsx-Table_S17-Unnamed_133
Genes (20): CDCA7L AURKA NUP37 RPA3 CENPU RAD54L BRIP1 DSN1 ERCC6L ESCO2 POLQ H3C7 FANCI NCAPH CDC25A PTTG1 SKA2 TCF3 ITGB1 LIN9

Column: 12935_2021_2279_MOESM4_ESM.xlsx-Table_S17-Unnamed_134
Genes (17): NUP37 POLQ RAD18 DBF4 SKA1 DEK NCAPG2 CENPE BORA PTTG1 H3C12 TICRR POU3F2 CHEK2 CDC20 CEP135 TRAIP

Column: 12935_2021_2279_MOESM4_ESM.xlsx-Table_S17-Unnamed_135
Genes (17): RNASEH2A CDCA7L AURKA HJURP POLA1 DCLRE1B RMI1 CENPM DONSON NEK2 H4C11 PRIM1 RTKN2 NUP37 SMC4 RCC1 LIN9

Column: 12935_2021_2279_MOESM4_ESM.xlsx-Table_S17-Unnamed_136
Genes (17): BLM AURKA H2AC20 CDC6 KIF4A PSMA2 CENPL H2BC12 TCF3 POLD3 BORA CDC45 RAD54B TIMELESS ZWINT MIS18A NCAPH

Column: 12935_2021_2279_MOESM4_ESM.xlsx-Table_S17-Unnamed_137
Genes (17): POLA1 RFWD3 CDC20 POLD1 RPA3 DTL UBE2T KNTC1 DONSON H2BC12 TCEA1 EME1 ZNF107 HMGB2 CENPL KNL1 YBX1

Column: 12935_2021_2279_MOESM4_ESM.xlsx-Table_S17-Unnamed_138
Genes (16): NPM1 DPH6 UHRF1 POLR2G PRIM1 ERCC6L CDC25A NUP37 PRIM2 CDC6 CDC45 SPC24 PTTG1 UNG POLD3 SPC25

Column: 12935_2021_2279_MOESM4_ESM.xlsx-Table_S17-Unnamed_139
Genes (16): PRC1 KIF20B TYMS H2BC12 POU3F2 BRIP1 YBX1 DCLRE1B SF3B6 TFDP1 BRCA1 MCM2 CENPL H2AX FN1 CLSPN

Column: 12935_2021_2279_MOESM4_ESM.xlsx-Table_S17-Unnamed_140
Genes (15): BLM DTL MCM6 DBF4 PRIM2 DCLRE1B ATAD2 HJURP CENPW ECT2 NPM1 H4C3 HMGB2 POLE2 RFC4

Column: 12935_2021_2279_MOESM4_ESM.xlsx-Table_S17-Unnamed_141
Genes (15): RECQL4 CDCA5 SPC25 BORA H3C12 CHAF1A DSN1 DHFR KIF23 BRIP1 FN1 CDC6 POLQ BRCA1 FANCI

Column: 12935_2021_2279_MOESM4_ESM.xlsx-Table_S17-Unnamed_142
Genes (15): PARPBP BRIP1 BLM DDX11 ESCO2 EZH2 RFWD3 H4C15 RPS3 HMGB2 DCLRE1B RAD18 GCH1 KNL1 RAD54L

Column: 12935_2021_2279_MOESM4_ESM.xlsx-Table_S17-Unnamed_143
Genes (14): H4C14 H2BC12 KNL1 RNASEH2A MCM4 KIF4A NUP37 GINS2 TONSL NCAPG2 ECT2 TFDP1 CDC6 SNRNP40

Column: 12935_2021_2279_MOESM4_ESM.xlsx-Table_S17-Unnamed_144
Genes (14): RBM47 UBE2T PARPBP BRCA2 H2AC19 POLA1 DSCC1 PRIM1 BLM TIMELESS ZNF107 DBF4 DDX11 DEPDC1

Column: 12935_2021_2279_MOESM4_ESM.xlsx-Table_S17-Unnamed_145
Genes (14): ATF5 MCM6 GINS2 PCLAF UHRF1 NUP37 TFDP1 H3C8 MCM10 CDCA5 CENPL SNX7 POLD1 LIN9

Column: 12935_2021_2279_MOESM4_ESM.xlsx-Table_S17-Unnamed_146
Genes (14): YEATS4 CENPW FBL RPA3 TRAIP DHFR H2BC9 DDX11 E2F2 SPC24 RPL30 MCM2 BORA KNL1

Column: 12935_2021_2279_MOESM4_ESM.xlsx-Table_S17-Unnamed_147
Genes (14): ATAD2 H3C15 CENPM KIF2C HAT1 NME1 CLSPN NEK2 BRCA1 EME1 ITGB3BP EZH2 H4C9 NUP37

Column: 12935_2021_2279_MOESM4_ESM.xlsx-Table_S17-Unnamed_148
Genes (12): DCLRE1B BRIP1 PRIM2 BRCA2 H3C7 BLM SOX4 DHFR RPS10 TGIF2 RNASEH2A ZWINT

Column: 12935_2021_2279_MOESM4_ESM.xlsx-Table_S17-Unnamed_149
Genes (12): POLQ TMPO TK1 SNX7 DCLRE1B H3C10 ERI1 H2AC19 UBE2S ASB9 UBE2T ATF5

Column: 12935_2021_2279_MOESM4_ESM.xlsx-Table_S17-Unnamed_150
Genes (11): KNL1 E2F2 NUP205 ERCC6L HASPIN RPL30 RFC4 NUF2 H2BC9 RFWD3 DLGAP5

Column: 12935_2021_2279_MOESM4_ESM.xlsx-Table_S17-Unnamed_151
Genes (11): CDCA7 ASPM ORC6 UBE2T GINS2 H3C7 PRC1 HAT1 SNRNP40 ATAD5 WEE1

Column: 12935_2021_2279_MOESM4_ESM.xlsx-Table_S17-Unnamed_152
Genes (10): DSCC1 CEP135 TGIF2 H3C8 ALKBH2 RFC4 ATAD5 HMGN2 KIF20B PCLAF

Column: 12935_2021_2279_MOESM4_ESM.xlsx-Table_S17-Unnamed_153
Genes (10): BRCA1 LRR1 NUF2 KIF23 SPC25 RDM1 NEK2 MTBP CDC25C KNTC1

Column: 12935_2021_2279_MOESM4_ESM.xlsx-Table_S17-Unnamed_154
Genes (10): SOX4 GINS4 TICRR RNASEH2A RPS18 TK1 NONO H4C3 CASP3 RPS3

Column: 12935_2021_2279_MOESM4_ESM.xlsx-Table_S17-Unnamed_155
Genes (10): CCNB1 KCTD9 KIF18B SPC24 HASPIN RFC3 UBE2S ECT2 TMPO LIN9

Column: 12935_2021_2279_MOESM4_ESM.xlsx-Table_S17-Unnamed_156
Genes (10): RBM47 ATAD5 E2F8 TMPO KNL1 RFC4 NUF2 CDC25C DHFR AURKA

Column: 12935_2021_2279_MOESM4_ESM.xlsx-Table_S17-Unnamed_157
Genes (10): ITGB3BP TEAD1 SHMT1 CHAF1A HMGN2 CDCA7 FKBP5 ASPM MCM10 PAICS

Column: 12935_2021_2279_MOESM4_ESM.xlsx-Table_S17-Unnamed_158
Genes (10): ASCC3 CDCA7 ATAD5 E2F2 PRIM2 NUF2 KANSL2 AURKB RPA3 MCM10

Column: 12935_2021_2279_MOESM4_ESM.xlsx-Table_S17-Unnamed_159
Genes (10): KIF2C SPC25 CASP3 HOXC9 CEP135 POLA1 ERI1 BRCA2 LIN9 KIF11

Column: 12935_2021_2279_MOESM4_ESM.xlsx-Table_S17-Unnamed_160
Genes (9): SHMT1 SPC24 NONO NUP205 RPS10 CENPH TK1 GINS2 KNTC1

Column: 12935_2021_2279_MOESM4_ESM.xlsx-Table_S17-Unnamed_161
Genes (10): AURKA GTSE1 TICRR MELK CDC25C ASB9 WEE1 CDK2 HAUS1 CENPL

Column: 12935_2021_2279_MOESM4_ESM.xlsx-Table_S17-Unnamed_162
Genes (10): DLGAP5 DNMT3B DDX39A TPX2 KIF18B ECT2 FAM111B UBE2T TEAD1 PAICS

Column: 12935_2021_2279_MOESM4_ESM.xlsx-Table_S17-Unnamed_163
Genes (10): CBX3 RACGAP1 PMF1 KNL1 HMGB2 LRR1 CDCA7 CASP7 AURKB SKA1

Column: 12935_2021_2279_MOESM4_ESM.xlsx-Table_S17-Unnamed_164
Genes (9): BRCA2 MELK GINS4 KIF11 CEP135 GINS2 SKA3 TPX2 FKBP5

Column: 12935_2021_2279_MOESM4_ESM.xlsx-Table_S17-Unnamed_165
Genes (9): H2AC20 HNRNPA1 SHMT1 EIF5A KIF20A DSCC1 CENPH HOXC9 KIF20B

Column: 12935_2021_2279_MOESM4_ESM.xlsx-Table_S17-Unnamed_166
Genes (9): RBBP9 CENPW AMMECR1 H2BC9 CDC25C NCAPH UNG E2F8 TK1

Column: 12935_2021_2279_MOESM4_ESM.xlsx-Table_S17-Unnamed_167
Genes (9): POLD1 RPS18 KIF18B MCM10 ACTL6A ZNF92 ILF2 HAUS1 MELK

Column: 12935_2021_2279_MOESM4_ESM.xlsx-Table_S17-Unnamed_168
Genes (9): SNRPE POLA1 PLK1 DDX39A ECT2 KPNA2 CENPL WDR76 CCNB1

Column: 12935_2021_2279_MOESM4_ESM.xlsx-Table_S17-Unnamed_169
Genes (9): SKA1 UBE2T CASP7 POLD3 HJURP GINS2 MAD2L1 STK17B TMPO

Column: 12935_2021_2279_MOESM4_ESM.xlsx-Table_S17-Unnamed_170
Genes (9): TPX2 RACGAP1 FMC1 MCM6 HOXD13 CDK2 MCM10 SHMT1 ESCO2

Column: 12935_2021_2279_MOESM4_ESM.xlsx-Table_S17-Unnamed_171
Genes (9): NCAPH POLE2 MELK PSMC3IP FAM111B RAD54B SKP2 SKA3 E2F2

Column: 12935_2021_2279_MOESM4_ESM.xlsx-Table_S17-Unnamed_172
Genes (9): LIN9 KIF18B MYBL2 KIF20A ITGB3BP DSCC1 GTSE1 CBX3 WEE1

Column: 12935_2021_2279_MOESM4_ESM.xlsx-Table_S17-Unnamed_173
Genes (9): CENPH CEP135 PLK1 CDCA4 KPNA2 GINS1 DEPDC1 CENPW SNRPE

Column: 12935_2021_2279_MOESM4_ESM.xlsx-Table_S17-Unnamed_174
Genes (9): CENPH H2AC20 MAD2L1 HJURP LIN9 CDC25C GART GTSE1 POLD1

Column: 12935_2021_2279_MOESM4_ESM.xlsx-Table_S17-Unnamed_175
Genes (9): ESCO2 CHEK2 H2BC9 HOXD13 KPNA2 ZMYM1 TPX2 TCF3 BLM

Column: 12935_2021_2279_MOESM4_ESM.xlsx-Table_S17-Unnamed_176
Genes (8): POLE2 ACTL6A PSMC3IP STK17B HOXC6 RCC1 HMGB2 MTHFD2

Column: 12935_2021_2279_MOESM4_ESM.xlsx-Table_S17-Unnamed_177
Genes (7): USP39 HMBS ITGB3BP CASP2 MCM10 WEE1 PCNA

Column: 12935_2021_2279_MOESM4_ESM.xlsx-Table_S17-Unnamed_178
Genes (7): CDCA7 CDCA4 SKP2 WDR76 GINS1 RPS2 H3C10

Column: 12935_2021_2279_MOESM4_ESM.xlsx-Table_S17-Unnamed_179
Genes (7): MCM6 CDC25C E2F8 MYC GTSE1 CENPH SUV39H2

Column: 12935_2021_2279_MOESM4_ESM.xlsx-Table_S17-Unnamed_180
Genes (7): RUNX1 BLM RAD54B ZNF121 NCAPG2 TCF3 DEPDC1

Column: 12935_2021_2279_MOESM4_ESM.xlsx-Table_S17-Unnamed_181
Genes (7): LIN9 PRC1 MTHFD2 NIFK MYBL2 TIMELESS E2F7

Column: 12935_2021_2279_MOESM4_ESM.xlsx-Table_S17-Unnamed_182
Genes (7): HOXC6 SKA1 CHEK2 RPS2 PRIM2 LIN9 KPNA2

Column: 12935_2021_2279_MOESM4_ESM.xlsx-Table_S17-Unnamed_183
Genes (6): GART CENPH PCNA ERCC6L MELK E2F8

Column: 12935_2021_2279_MOESM4_ESM.xlsx-Table_S17-Unnamed_184
Genes (6): KIF2C NCAPG2 E2F7 INTS12 ZMYM1 CDT1

Column: 12935_2021_2279_MOESM4_ESM.xlsx-Table_S17-Unnamed_185
Genes (6): KIF23 RCC1 SKP2 CHAF1A PRC1 CDCA7

Column: 12935_2021_2279_MOESM4_ESM.xlsx-Table_S17-Unnamed_186
Genes (6): ECT2 CASP2 CDC20 RAD54L ADSL PRIM2

Column: 12935_2021_2279_MOESM4_ESM.xlsx-Table_S17-Unnamed_187
Genes (6): RBBP8 GINS4 MYC TIMELESS CENPH LBR

Column: 12935_2021_2279_MOESM4_ESM.xlsx-Table_S17-Unnamed_188
Genes (6): NPM1 RUNX1 LSM12 DEK UHRF1 LIN9

Column: 12935_2021_2279_MOESM4_ESM.xlsx-Table_S17-Unnamed_190
Genes (5): SKA1 DEK LYAR KIF2C KIF23

Column: 12935_2021_2279_MOESM4_ESM.xlsx-Table_S17-Unnamed_191
Genes (5): EZH2 ERCC6L CDC20 RAD54L RFC2

Column: 12935_2021_2279_MOESM4_ESM.xlsx-Table_S17-Unnamed_192
Genes (5): RBBP8 CDC25C GINS4 CDT1 SUV39H2

Column: 12935_2021_2279_MOESM4_ESM.xlsx-Table_S17-Unnamed_193
Genes (5): NPM1 SKP2 MYC KIF18B ZWINT
